Source: Rummagene, which extracts columns of genes from supplementary tables. Genes are given as human symbols even where the study used another organism, and not in the table's order.

Genes (1187): AAK1 AATF ABCD3 ABCE1 ABCF1 ABCF2 ACIN1 ACLY ACTG1 ACTL6A ACTN1 ACTN4 ACTR1A ACTR2 ACTR3 ADAR AGO1 AGO2 AGO3 AHNAK AIFM1 AKAP8 AKAP8L ALKBH5 ALYREF ANKRD17 ANKS1B ANXA1 ANXA2 ANXA5 AP2A1 AP2A2 AP2B1 AP2M1 AP2S1 AP3B1 API5 APOBEC3B APOBEC3C APOBEC3F APOC3 APTX ARF3 ARF4 ARHGAP11A ARHGAP45 ARHGEF2 ARPC1A ARPC1B ARPC2 ARPC3 ARPC4 ARPC5 ARPC5L ASCC3 ASF1A ASF1B ASPH ASPM ASS1 ATAD3A ATAD3B ATP5F1A ATP5F1B ATP5F1C ATP5PO ATXN10 ATXN2 ATXN2L AURKB AVEN B3GALT6 BAG2 BANF1 BAZ1B BCAS2 BCKDHA BCKDHB BCKDK BCLAF1 BOLA2 BOP1 BRIX1 BUB3 BUD13 BUD23 BYSL C11orf98 C1QBP C1orf35 C3 C8orf33 CAAP1 CACTIN CALM3 CAPRIN1 CAPZA1 CAPZA2 CAPZB CASC3 CASP14 CAVIN1 CBLL1 CBX1 CBX3 CBX5 CBX8 CC2D1A CCAR2 CCDC124 CCDC86 CCDC9 CCDC9B CCN1 CCNK CCNL1 CCNL2 CCT2 CCT3 CCT4 CCT5 CCT7 CCT8 CDC42 CDC5L CDCA2 CDCA8 CDK11B CDK12 CDK2AP1 CDKN2AIP CEBPG CEP170 CETN2 CFAP20 CFL1 CGGBP1 CHAF1B CHCHD3 CHD1 CHD1L CHD2 CHD4 CHERP CHLSN CHMP3 CHMP4B CHTOP CIRBP CIT CKAP2 CKAP4 CLIC1 CLK2 CLK3 CLTC CMAS CMSS1 CNBP CNN3 CNOT12 CNP COIL COL18A1 COPA COPB1 CORO1C CPEB4 CPSF1 CPSF2 CPSF3 CPSF4 CPSF6 CPSF7 CRIP2 CRIPT CRNKL1 CRYBG1 CSDE1 CSNK1A1 CSNK2A2 CSNK2A3 CSNK2B CSRP1 CSRP2 CSTA CSTF1 CSTF2T CSTF3 CT45A3 CTNND1 CTPS1 CTR9 CTTN CUL1 CUX1 CYC1 DAP3 DAPK3 DAZAP1 DBN1 DBR1 DBT DCAF13 DCD DCLK1 DDX1 DDX10 DDX17 DDX18 DDX20 DDX21 DDX23 DDX24 DDX27 DDX28 DDX39B DDX3X DDX3Y DDX41 DDX42 DDX47 DDX5 DDX50 DDX52 DDX54 DDX55 DDX56 DDX6 DDX60L DGCR8 DHX15 DHX29 DHX30 DHX36 DHX37 DHX38 DHX40 DHX57 DHX8 DHX9 DIDO1 DIMT1 DKC1 DKK1 DNAI7 DNAJA1 DNAJA2 DNAJA3 DNAJB1 DNAJB6 DNAJC9 DOCK7 DOK6 DPM1 DRG1 DROSHA DSG1 DSP DST DSTN DTX3L DUSP11 DYNLL2 DYNLRB1 DYNLT1 DYNLT2B EBNA1BP2 ECT2L EDC4 EEF1A1 EEF1B2 EEF1D EEF1G EEF2 EFHD2 EFTUD2 EHMT1 EIF1AX EIF2AK2 EIF2S1 EIF2S2 EIF2S3 EIF3A EIF3B EIF3C EIF3D EIF3E EIF3F EIF3G EIF3H EIF3I EIF3J EIF3K EIF3L EIF3M EIF4A1 EIF4A2 EIF4A3 EIF4B EIF4E EIF4E2 EIF4ENIF1 EIF4G1 EIF4H EIF5A EIF6 ELAPOR1 ELAVL1 ELAVL2 ELOA ELOB ELOC EMD ENO1 EPS15 EPS15L1 ERH ERI1 EWSR1 EXD2 EXOSC10 EXOSC2 EXOSC6 EXOSC7 EZR FAM111A FAM111B FAM120A FAM120C FAM184B FAM32A FARS2 FARSA FAU FBL FBLL1 FBXO11 FBXW11 FGF2 FIP1L1 FLII FLNA FLNB FMR1 FOCAD FRG1 FTSJ3 FUBP1 FUBP3 FUS FXR1 FXR2 FYTTD1 G3BP1 G3BP2 GADD45GIP1 GAPDH GAR1 GEMIN4 GEMIN5 GID8 GIGYF2 GLYR1 GNAI1 GNL2 GNL3 GNL3L GRSF1 GRWD1 GSPT1 GTF3C3 GTPBP1 GTPBP4 GULP1 GYG1 GYS1 H1-0 H1-10 H1-2 H1-4 H1-5 H2AC14 H2AZ2 H2BC13 H2BC26 H3-7 H4C1 HABP4 HACD3 HDAC2 HELZ HELZ2 HERC5 HLTF HMGA2 HNRNPA0 HNRNPA1 HNRNPA2B1 HNRNPA3 HNRNPAB HNRNPC HNRNPD HNRNPDL HNRNPF HNRNPH1 HNRNPH2 HNRNPH3 HNRNPK HNRNPL HNRNPLL HNRNPM HNRNPR HNRNPU HNRNPUL1 HNRNPUL2 HP1BP3 HSP90AA1 HSP90AB1 HSPA1B HSPA5 HSPA6 HSPA8 HSPA9 HSPB1 HSPD1 HSPH1 IFI16 IFI44 IFIT1 IFIT3 IFIT5 IFRD1 IGF2BP2 IGF2BP3 IK ILF2 ILF3 IMMT IMP4 IMPDH2 IQGAP1 ISG15 ITPR3 ITPRID2 IWS1 JUP KARS1 KAT7 KDELR1 KHDRBS1 KHDRBS3 KHSRP KIF14 KIF1B KIF1C KIF23 KIF2A KIF2C KIF5B KIFC1 KPNA1 KPNA2 KPNA3 KPNA4 KPNA6 KPNB1 KRI1 KRR1 KRT18 KRT6B LARP1 LARP1B LARP4 LARP4B LASP1 LATS1 LDHA LDHB LEMD2 LGALS1 LGALS3BP LIG3 LIMA1 LIMCH1 LLPH LMNA LMNB1 LMNB2 LMO7 LRCH2 LRPPRC LRRC47 LRRC59 LRRFIP2 LRTM3 LSG1 LSM12 LSM14A LSM14B LSM2 LSM4 LTV1 LUC7L LUC7L2 LUC7L3 LUZP1 LYAR LYZ MACROH2A1 MAGOH MAK16 MAP1B MAP3K20 MAP4 MAP7D1 MAP7D3 MAPK1 MARK2 MARK3 MATR3 MBD3 MBNL1 MCM3 MCM5 MCM7 MCRIP1 MECP2 MEGF10 METTL14 METTL3 MFAP1 MGP MKI67 MKRN1 MKRN2 MOGS MORF4L2 MOV10 MPG MPHOSPH10 MPHOSPH8 MPRIP MRM3 MRPL11 MRPL12 MRPL14 MRPL16 MRPL22 MRPL23 MRPL24 MRPL41 MRPL47 MRPL49 MRPL54 MRPL9 MRPS14 MRPS17 MRPS2 MRPS22 MRPS27 MRPS28 MRPS34 MRPS7 MRPS9 MSH2 MSI2 MSN MTDH MTREX MX1 MX2 MYBBP1A MYCBP MYEF2 MYH10 MYH14 MYH9 MYL1 MYL12A MYL6 MYL6B MYO18A MYO1B MYO1C MYO6 MYO9B NACA NAP1L1 NAP1L2 NAT10 NCBP1 NCBP2 NCBP3 NCKIPSD NCOA5 NDE1 NDUFA10 NDUFS5 NECAP1 NEFL NEMF NES NEXN NFATC2IP NFIC NFIX NFX1 NHP2 NIFK NIP7 NKRF NOB1 NOC3L NOC4L NOL10 NOL12 NOL6 NOLC1 NONO NOP10 NOP14 NOP16 NOP2 NOP53 NOP56 NOP58 NOP9 NOSIP NPM1 NR2F2 NSA2 NSD2 NSRP1 NSUN2 NSUN5 NT5C2 NUCLEOLIN NUDT16L1 NUDT21 NUFIP2 NUMA1 NUMB NUSAP1 NXF1 NXT1 OASL ODAD3 OLA1 OSBPL8 OTUD4 P4HA1 P4HB PABPC1 PABPC4 PABPN1 PAF1 PAIP1 PAIP2 PAK1IP1 PALM2AKAP2 PAN3 PARK7 PARP1 PARP12 PARP14 PARP2 PARP9 PATL1 PAWR PAXBP1 PBXIP1 PCBP1 PCBP2 PCBP3 PCMT1 PDCD11 PDCD7 PDE1C PDIA6 PDLIM7 PEG10 PES1 PFN1 PGAM5 PHAX PHC2 PHF3 PHF5A PHF6 PHRF1 PIN1 PIP PKM PKP2 PLEC PLRG1 PLS3 PNKP PNN PNPLA6 POLB POLDIP3 POLR1G POLR2A POLR2E POLR2I POLRMT PPHLN1 PPIA PPIG PPIH PPIL1 PPIL3 PPIL4 PPP1CA PPP1CB PPP1CC PPP1R10 PPP1R12A PPP1R18 PPP1R9A PPP1R9B PPP2CA PPP2R1A PPP2R2A PPP3CC PRC1 PRDX1 PRDX2 PRDX6 PRKDC PRKRA PRMT1 PRMT5 PRNP PRP4K PRPF19 PRPF3 PRPF31 PRPF38A PRPF38B PRPF4 PRPF6 PRPF8 PRPS2 PRR3 PRRC2A PRRC2B PRRC2C PRSS3 PSIP1 PSMD14 PSPC1 PTBP1 PTBP3 PTDSS1 PTGES3 PUF60 PUM1 PUM2 PURA PURB PWP1 PWP2 PYCR2 QKI R3HDM1 RAB10 RAB13 RAB34 RAB6B RACGAP1 RACK1 RAD23B RAI14 RALY RAMAC RAN RAP1A RAP1GAP RAVER1 RBBP4 RBFOX1 RBM10 RBM12B RBM14 RBM15 RBM15B RBM17 RBM22 RBM24 RBM28 RBM3 RBM39 RBM42 RBM45 RBM6 RBM7 RBM8A RBMS1 RBMS2 RBMX RBMX2 RBMXL1 RC3H1 RC3H2 RCC2 RCN2 RDX RECQL RECQL4 REPS1 RFC1 RFC2 RFC3 RFC4 RFC5 RNF2 RNMT RNPC3 RNPS1 RPA1 RPA2 RPA3 RPF2 RPL10 RPL10A RPL11 RPL12 RPL13 RPL13A RPL14 RPL15 RPL17 RPL18 RPL18A RPL19 RPL21 RPL22 RPL22L1 RPL23 RPL23A RPL24 RPL26L1 RPL27 RPL27A RPL28 RPL29 RPL3 RPL30 RPL31 RPL32 RPL34 RPL35 RPL35A RPL36 RPL37A RPL38 RPL4 RPL5 RPL6 RPL7 RPL7A RPL7L1 RPL8 RPL9 RPLP0 RPLP1 RPLP2 RPN1 RPN2 RPP30 RPP40 RPS10 RPS11 RPS12 RPS13 RPS14 RPS15 RPS15A RPS16 RPS17 RPS18 RPS19 RPS2 RPS20 RPS21 RPS23 RPS24 RPS25 RPS26 RPS27 RPS28 RPS29 RPS3 RPS3A RPS4X RPS5 RPS6 RPS7 RPS8 RPS9 RPSA RRBP1 RRP12 RRP15 RRP1B RRP7A RRP9 RRS1 RSBN1L RSL1D1 RTCA RTCB RTRAF RUVBL1 RUVBL2 S100A10 SACK1G SAFB SAFB2 SAMD4B SAMD9 SAMHD1 SAP18 SAP30BP SART1 SART3 SCAF11 SCRIB SDCBP SDHA SEC23A SECISBP2L SEMA3A SEMA3C SERBP1 SERPINE1 SET SF1 SF3A1 SF3A3 SF3B1 SF3B2 SF3B3 SF3B4 SF3B5 SF3B6 SFPQ SFRP1 SHFL SIPA1L1 SIPA1L3 SKIC8 SKP1 SLC25A1 SLC25A10 SLC25A11 SLC25A13 SLC25A3 SLC25A5 SLC25A6 SLIRP SLTM SLX9 SMARCA1 SMARCA5 SMARCC1 SMARCE1 SMG6 SMN1 SMNDC1 SMU1 SNIP1 SNRNP200 SNRNP27 SNRNP35 SNRNP40 SNRNP70 SNRPA SNRPA1 SNRPC SNRPD1 SNRPD2 SNRPD3 SNRPE SNRPF SNRPG SNRPN SNU13 SNW1 SOX2 SPATS2 SPATS2L SPECC1 SPECC1L SPOP SPOPL SPTAN1 SPTBN1 SQSTM1 SRFBP1 SRGAP2B SRP14 SRP68 SRP72 SRP9 SRPK1 SRPK2 SRRT SRSF1 SRSF10 SRSF11 SRSF2 SRSF3 SRSF4 SRSF5 SRSF6 SRSF7 SRSF9 SSB SSBP1 SSR1 SSR4 STAU1 STAU2 STEEP1 STON2 STRAP STRBP STT3B STX11 SUB1 SUGP2 SUN2 SURF4 SVIL SYMPK SYNCRIP SYNE2 SYNM SYNPO TAF15 TARDBP TASOR TASOR2 TBL2 TBL3 TBP TCP1 TDP1 TDRD3 TECR TENT2 TFAM TFAP2A TFB1M THOC1 THOC2 THOC5 THOC6 THOC7 THRAP3 TIAL1 TIMM50 TJP1 TMA16 TMEM132D TMOD2 TMOD3 TMPO TNRC6A TNRC6B TOP1 TOP2A TOP2B TOP3B TOR4A TOX4 TPM1 TPM3 TPM4 TPR TPX2 TRA2A TRA2B TRAF4 TRAM1 TRIM21 TRIM25 TRIM26 TRIM28 TRIM56 TRIP12 TRMT112 TRMT1L TSLIG2 TSLIG3A TSLIG3B TSR1 TUBA1A TUBA1B TUBA1C TUBB TUBB2B TUBB3 TUBB4A TUBB4B TUFM TWF1 TWNK TXN U2AF1 U2AF2 U2SURP UACA UBA52 UBAP2 UBAP2L UBTF UBXN11 UPF1 UPF2 UPF3B USP10 USP7 UTP14A UTP15 UTP3 VARS1 VCP VIM VIRMA VPS36 VRK3 WDR26 WDR3 WDR33 WDR36 WDR5 WDR6 WDR77 WDR82 WTAP XPC XPO1 XRCC1 XRCC5 XRCC6 XRN2 XTBD1 YBX1 YBX3 YLPM1 YTHDC1 YTHDC2 YTHDF1 YTHDF2 YWHAB YWHAE YWHAG YWHAQ YWHAZ YY1 ZBTB7A ZC3H11A ZC3H13 ZC3H14 ZC3H15 ZC3H4 ZC3H7A ZC3H7B ZC3HAV1 ZCCHC3 ZCCHC8 ZCCHC9 ZFR ZMAT2 ZNF207 ZNF277 ZNF326 ZNF346 ZNF512B ZNF593 ZNF638 ZNFX1
Column: 41418_2026_1725_MOESM2_ESM.xlsx-Table_S2-Gene

Genes (9): BCLAF1 CTTN H1-4 IGF2BP3 LARP1 LSM12 LSM14A NUFIP2 RPS3
Column: 41418_2026_1725_MOESM2_ESM.xlsx-Table_S3-Gene_name

Paper: PMC13778278
